Paper: PMC6076965
Gene lists read by software from the paper's tables and supplementary files (Rummagene). Names were converted to human gene symbols, whatever the organism studied; row order is not kept.

Column: BMRI2018-9387809.nxml--Unnamed_1
Genes (6): IL1B, MMP9, TNFAIP6, MMP3, IL1RN, COMP
